Paper: PMC4365750
Source: Rummagene, which extracts columns of genes from supplementary tables. Genes are given as human symbols even where the study used another organism, and not in the table's order.

Column: fnmol-08-00009.nxml--Gene
Caption: KDa (Neumann et al., 2006). TARDBP is ubiquitously expressed in various human tissues (Table **1**)  Protein localisation of different genes associated to FTDTDP-43FUSTauProgranulinVCPCHMP2BC9ORF72
Genes (6): CHMP2B, FUS, GRN, MAPT, TARDBP, VCP
